Source: Rummagene, which extracts columns of genes from supplementary tables. Genes are given as human symbols even where the study used another organism, and not in the table's order.

Genes (20): HSP90AA1, MAPK8, KDR, CYP19A1, ESR1, KIT, ABL1, PIK3CD, AR, PRKCD, PIK3CB, PIK3CA, CYP3A4, NR3C1, MAPK14, MDM2, CNR1, MAPK1, HPGDS, MTOR
Column: biomolecules-11-01247.nxml--Name
Caption: Cytoscape 3.8.0. The top 20 scored genes for SP1 included CYP2C19, CYP2C9 and NOS2 (**Table 2**)  Network topological analysis for the predicted targets for ST-1MAPK1MTORPIK3CAHSP90AA1ESR1MAPK8ARCYP3A4KDRNR3C1MDM2MAPK14HPGDSPRKCDCNR1CYP19A1PIK3CBABL1PIK3CDKIT

Paper: PMC8393318
